Source: Rummagene, which extracts columns of genes from supplementary tables. Genes are given as human symbols even where the study used another organism, and not in the table's order.

Genes (11): ATG2B BCL2 EDNRA FASLG FOS GJA1 IL10 PTEN S100A4 SIRT1 SRF
Column: diagnostics-13-03383.nxml--Targets
Caption: vascular homeostasis and can ultimately lead to thrombus formation in both arteries and veins. **Table 2**  Shows the list of some representative miRNAs that are involved in the process of deep vein thrombosis (DVT)GJA1IL-10S100A4JAG1, Notch1, and Hes1IL-1β, IL-6, and IL-8SRFIL1R1, IL-6, and IL-8EDNRABcl-2FOSMCL-1 and PI3K/AKT pathwaysFASLGPTENSIRT1ATG2BPTEN and MMP2

Paper: PMC10650162
